Paper: PMC10218262
Gene lists read by software from the paper's tables and supplementary files (Rummagene). Names were converted to human gene symbols, whatever the organism studied; row order is not kept.

Column: ijms-24-08699.nxml--Target
Caption: we used specific forward and reverse primers at the final concentration of 300 nM (**Table 1**)  Primer sequencesCypARPL27D3DYSGRIN1GRIN2AGRIN2BBDNFIL1βTNFαIL6
Genes (8): ELP1 GRIN2A GRIN2B DIO3 BDNF GRIN1 IL6 RPL27
